Source: Rummagene, which extracts columns of genes from supplementary tables. Genes are given as human symbols even where the study used another organism, and not in the table's order.

Genes (10): GAPDH, ITPR1, ITPR2, ITPR3, TLR3, TLR4, TRPC4, TRPC5, TRPM4, TRPM7
Column: srep23103.nxml--Gene
Caption: primer pairs were synthesized by GenoTech (Daejeon, Korea) and their sequences were listed in **Table 1**  List of primers used for PCRTLR3TLR4ITPR1ITPR2ITPR3RyR1RyR2Orai1Orai2Orai3Stim1Stim2TRPM4TRPM7TRPC4TRPC5GAPDH

Paper: PMC4793222
